Paper: PMC6207774
Gene lists read by software from the paper's tables and supplementary files (Rummagene). Names were converted to human gene symbols, whatever the organism studied; row order is not kept.

Column: 41467_2018_6992_MOESM14_ESM.xlsx-SupplementaryData-11-ProteinA
Caption: Supplementary Data 11
Genes (280): CDK6, MCM2, PSMD5, PPP1CC, MIS12, PIK3R1, IL1R1, ERCC4, TUBGCP2, RFC3, ERCC3, MAP4K3, TUBB, PPP2CB, CCNB1, GMNN, PARP1, GTF2H1, BCL2L1, FGR, CCND3, RPA2, FAAP24, XRCC5, CUL1, CCNE1, NMT1, JUN, RFC4, PSMB3, DSN1, RPA3, PSMD4, RAD51AP1, TUBA1A, CUL4A, CAPN1, CDC27, ERCC6L, CAPN2, RFC2, PLD2, IRAK2, CENPP, CCNB2, PRKACB, CYLD, CDC26, BCL2L11, NUP160, BAG4, AURKA, CLASP2, FGFR1, PRKAR1A, RAD21, CSNK1E, NUP37, PSMD10, CCNH, BUB3, GSK3B, BAX, CHEK1, BBC3, FANCB, PSMB1, PRKAR2A, PSMA5, PSMA4, CDK7, CENPA, POLD1, PSMB7, RAD51D, BIRC5, CEP164, NDEL1, PSMD1, CENPO, CENPC, KPNA2, PSMB5, BIRC2, SPC25, CDC20, CDC25A, JUNB, KIF2B, NSL1, BAK1, DNM1, FANCM, GRB2, NUP85, CCNA1, CCND1, SFN, CDC16, CDC6, IKBKG, PSMB6, POLA2, PRKAR1B, PMF1, TUBGCP4, ANAPC4, PSMD3, PSMC2, CKS1B, RFC1, CDK5RAP2, TIMELESS, H2AX, EZH2, PSMA3, CENPH, TANK, PSMA1, CBX5, CSNK2A1, LIG4, PSMA7, BARD1, NFKB1, PSMA8, CDT1, PIK3R2, E2F6, REL, ENDOG, SKP2, CENPU, POLE4, ALMS1, XPC, NDE1, E2F5, IKBKB, RAD17, CUL4B, FOS, DCTN2, ATR, AKT1, MCM7, POT1, PSMC6, NUP107, CCNE2, FBXW11, MAP2K3, CRTC2, MCM3, NDC80, NUF2, ALOX5, TNFRSF1A, MCM8, PIK3CB, NUP133, FYN, CDK2, CSNK1D, CCNA2, GINS1, FEN1, NFKB2, CDK4, APP, CASP8, DAPK3, TUBGCP5, PSMC1, FANCA, BAD, KNL1, NFKBIA, BUB1, TRAF1, TUBG2, RAD23B, RPA1, DMC1, PSMD14, CENPI, AKAP9, GAB1, APC, CASP1, PSMB9, CHUK, NUP98, RAN, PSMD2, PPP3CB, TNFRSF10A, PPP3CC, PPP3CA, CDKN1A, CCND2, DUSP8, PSMC4, ATF2, DDB1, MCM10, STAT2, AURKB, SRC, POLE2, PPP2CA, BUB1B, GINS2, TAOK2, POLD2, CEP192, PSMA2, CEP43, DDX11, TNF, GTF2H3, TUBG1, FADD, GORASP1, CDCA4, GSN, PSMD12, RAD51C, PSMD11, PSMC3, POLA1, MAPK14, ANAPC1, FZR1, CDC7, CDC25B, EED, ERCC1, PSMD6, POLE, PSMA6, PSMB4, CENPQ, DFFA, ITGB3BP, RIPK1, RAD1, PSMD13, PRKACA, MAPRE1, ANAPC7, PRKACG, PSMD7, STAT5A, CDCA7, CREBBP, PSMB2, ACTR1A, RELA, RRM1, KIF18A, PLK1, PSMC5, TUBGCP3, PRIM1, PSMB10, ANAPC2, ANAPC5, GINS4, STAT1, DYNC1H1, GDI1, BRCA2, BTRC, CLIP1, CETN2, HUS1, HDAC1, NEDD1, NUP43

Column: 41467_2018_6992_MOESM14_ESM.xlsx-SupplementaryData-11-ProteinB
Caption: Supplementary Data 11
Genes (259): PSMB4, PRKAR1B, MAPK14, MCM3, MNAT1, TP53BP2, NUP43, TK1, KPNB1, RELB, PTPN11, RPA3, TH, PSMD14, PPP2R1A, NDEL1, PSMC1, PIK3R2, XPA, YWHAG, PPP1CC, PSMC6, DBF4, SSNA1, IKBKG, MAP2K6, PRKACG, PCNA, UXT, NPAT, POLD4, DYNC1I2, FOS, GTF2H5, XRCC4, TRAF1, FANCM, MUS81, NUP98, RPA2, BUB3, PSMF1, PRKAR2B, PSMD11, PSMB6, POLE4, STAT5B, PSMD2, NFKB2, POLD2, DCTN1, BUB1B, TDP1, SMC3, NUP85, RPS27, GTF2H4, CFLAR, RAC1, GMNN, FAS, DBF4B, RFC5, SEC13, CKS1B, PSMA2, PSMB7, IL6R, RFC2, BCL2L11, CDKN1B, CSNK2A2, MCM7, ITGB3BP, TRAF6, SGO2, TNFRSF1A, TUBG2, PSMD12, CDK6, STAG1, CENPQ, RAD51, PSMB2, PSMB1, PSME4, PSMD8, PSMA4, PIK3CB, RPA4, TNFRSF10A, H2AX, YES1, GORASP1, PSMA5, PRKAR1A, TIMELESS, PSMD13, SRC, LSP1, POLE2, SUZ12, MCM2, SNTA1, NDC80, UHRF1, JUNB, PSMD1, NFKB1, XRCC6, TUBB, BRCA2, BRCA1, PSMD5, RRM2, PSMA3, CENPP, CDCA8, TNFAIP3, AKT2, RPS6KA4, TP73, SKP2, PIK3R3, SPC25, ZWINT, NUF2, FZR1, H1-2, CENPU, TUBA4A, RANGAP1, PSME2, UBE2T, TRAF2, MAPRE1, REL, CDKN2A, MIS12, PSMA7, DFFB, CDK4, XPC, FGFR2, SEH1L, TOPBP1, STAT3, PPP1R13B, PSMB5, CDK7, TUBGCP3, STAG2, CDC20, MAP4K5, MCM5, PSMC3, TUBGCP2, CAPN2, RFC3, DIABLO, DCTN3, NSL1, PSMD10, GRB2, PSMD3, KNL1, VASP, CDKN2D, PSMB3, PAFAH1B1, PSMD6, CDKN2C, PPP2R5C, CUL1, ERCC2, KIF2B, MAPKAPK2, PLK1, UBB, PRIM1, NUDC, MCM4, PSMD7, PMF1, POLE3, SOS1, INCENP, TERF2IP, DCTN2, HDAC1, XRCC2, CEP192, MAP3K14, MKNK1, RAD9A, PPP3R1, PSMD4, PSMC2, TUBGCP5, TUBGCP4, GAB1, CDK2, CDC27, CDT1, ERCC6L, TRADD, RELA, PPP2R1B, PKMYT1, DDB2, CDC16, PSME1, BCL2L1, SMC1A, BTRC, TUBGCP6, RBL1, HSP90AA1, JUN, MAPK8, PPP3CC, CEP164, YWHAZ, PSMC4, CCNA2, NFKBIA, USP1, PSMC5, PARP1, CDKN1A, DSN1, FBXO5, MCM6, TIPIN, TNFRSF10B, ERCC4, RAB7A, WWOX, PSMB9, TGFB1, RAD1, ERCC5, PRIM2, RBBP4, PSMD9, FBXW11, PSMA6, RPS6KA5, FANCG, COP1, PSME3, RAB5A, MCM10, GTF2H3, MCL1, STAT2, IKBKB, RFC4, TFDP1

Column: 41467_2018_6992_MOESM8_ESM.xlsx-Sheet1-Unnamed_1
Caption: 2; and one gene from both cluster 1 and 3 (Table 3, Supplementary Data **5**)  Supplementary Data 5
Genes (11): FYN, NFKBIA, CHUK, PPP2CB, ALOX5, PSMB9, NFKB1, PARP1, NFKB2, SRC, IL6R

Column: 41467_2018_6992_MOESM12_ESM.xlsx-SupplementaryData-9-SymbolA
Caption: Supplementary Data 9
Genes (354): SKP2, JUNB, GINS1, FGR, PSMA6, PRKAR2A, YWHAE, PSMD11, TRAF1, PSMD13, FYN, E2F4, RELB, FOS, PPP2R1B, TRAF2, SPDL1, CDC6, STAG1, ERCC3, IKBKG, E2F6, SEH1L, CDK7, SMPD2, CDCA7, TNFRSF10A, MCM6, CDCA4, GTF2H3, TIPIN, CASP8, UBB, MAP2K3, PSMC6, CDKN1B, ERCC6L, PSMB2, CLIP1, CETN2, XRCC4, PIK3R3, PSMC1, CAPN2, PRKAR1B, MAP4K5, TERF2IP, FANCG, KIF2B, NUP37, RELA, ITGB3BP, CCNA2, MAPK8, TK1, VAV1, NDE1, CDKN2D, CDK5RAP2, TUBGCP6, SPC24, GRB2, DCTN3, DCTN2, ANAPC2, DSN1, HRAS, CKS1B, PPP2R5C, MAPK12, CHUK, BIRC2, OCLN, CDKN2A, CDCA8, TUBB, ERCC4, RAN, CDK11A, MAPRE1, PSME4, HSP90AA1, PURA, CYLD, ACIN1, MAPK11, FBXW11, PRIM1, GAB2, XPA, VIM, CSNK2A2, RRM2, MADD, MCL1, RPA2, PSMA4, UXT, NDC80, PSMD14, MCM5, CDKN1A, DUSP16, PSMC2, GAB1, CENPC, PSMA1, CFLAR, BUB1, SMC1A, BARD1, RPS27A, GNAI2, SRC, POLE4, DDB2, CDC27, NUP98, CEP43, CCND2, DNA2, CEP135, PSMD12, PSMC4, CCND1, MDM2, NR2C2, PPP1CC, RAD9A, CDC7, PSMD6, PSMD10, AKAP9, TIMELESS, PSMF1, IKBKB, YWHAG, IRAK2, HDAC1, CENPA, OFD1, XRCC6, TNFRSF10B, PSMD4, PSMB10, CREBBP, MCM2, PAFAH1B1, CEP290, NUP133, FANCM, PSMA5, NMT1, BRCA2, CUL1, MCM3, PSMA3, NUDC, DYNC1I2, EZH2, MAPK14, NUP85, ERCC2, CDKN2C, SKA1, PPP3R1, SFN, TNFRSF1A, COP1, AKT2, PPP2R5D, PSMD7, KNL1, PSMD2, PPP3CC, BTRC, PRKAR1A, MKNK1, RAD51AP1, PSMD9, PRKCA, PIK3CA, BUB1B, PSMB6, PSMB9, LSP1, KIF18A, AURKA, NEDD1, XIAP, PSMB7, MAP3K14, KIF2C, PSMD5, XRCC2, SNTA1, CENPU, CDK11B, CCNB1, DCLRE1C, FZR1, ALOX5, CENPP, NUP160, EIF4E, PSME3, DMC1, APP, PSME2, PTPN11, ERCC5, FGFR2, NPAT, PSMC5, BCL2, DNM1, TAOK2, GINS2, ZWINT, TP73, CCND3, CDKN2B, ANAPC4, SEC13, DCTN1, BAG4, PLD2, ARRB2, PPP3CB, NUP107, TYK2, SPC25, PSMD8, INCENP, BAX, KPNB1, BRCA1, NFKBIA, FANCB, FNTA, TOPBP1, POLD1, FAAP100, PSMB3, PIK3R2, JUN, SGO2, FAS, PRKACB, TUBA4A, RPA4, MAX, NUF2, XPC, MCM10, FADD, TUBGCP5, FANCL, SGO1, PCNA, PRKAR2B, MIS12, GORASP1, DFFB, RAD51, RAD1, CDC16, ANAPC7, CDK2, H2AX, CENPQ, RPS6KA4, CCNE2, NSL1, RFC5, MAP3K7, CKAP5, SDCCAG8, GTF2H5, PSMD3, BAD, RPS27, STAG2, ENDOG, GSK3B, STAT5A, MCM7, PIK3CB, XRCC5, BCL2L1, FGFR1, TUBGCP3, CSNK1D, GINS4, AKT1, GMNN, ANAPC5, PMS1, SUZ12, RFC4, RPS6KA5, PRKCZ, DFFA, FBXO5, PSME1, CCNE1, POLA2, PARP1, BUB3, PSMA7, CCNH, PSMB4, PRKCI, TERF2, PSMA8, ANAPC1, SMC3, TH, PPP1R13B, MAPKAPK2, CBL, PSMD1, STAT3, PSMC3, MUS81, POLE2, REL, TANK, MAP4K3, ATRIP, MCM4, YWHAZ, PPP2R5A, TUBGCP4, PSMA2, RPA1, PPP2R1A, STAT2, PSMB5, CDK4, BRIP1, CBX5, RAD17, NRP1, POLD2, TUBGCP2, XAB2, GDI1, USP1, ALMS1, BAK1, E2F5, TUBG1, PIK3CD

Column: 41467_2018_6992_MOESM12_ESM.xlsx-SupplementaryData-9-SymbolB
Caption: Supplementary Data 9
Genes (336): YWHAZ, TRADD, RAD51B, PSMC1, PSMA5, POLE3, ACTA1, CRTC2, DBF4B, PIK3R1, BIRC2, MCM4, GORASP1, SQSTM1, CUL4B, PRKACA, PSMD8, YBX3, CEP192, RPA2, PIK3R2, TRAF1, CCNE2, BTRC, H1-4, TUBG2, RRM2, SSNA1, SPC24, YWHAG, NUP43, CREBBP, GRB2, PSMB4, MCM7, PIK3R3, TAB1, ATR, POLD2, VASP, SKP2, LIG4, ERCC1, BCL2L11, BIRC5, TRAF6, PRKCZ, EIF4EBP1, CETN2, RIPK1, PSMB5, CDC26, DYNC1H1, PSMC5, POLD3, AURKB, PSMA7, H1-1, MCM3, RPS27, GSK3B, DAPK3, CENPU, H2AX, CDC27, KIF2B, ABRAXAS1, DBF4, ODF2, DCTN3, RELB, FEN1, PCNA, RAD51C, FAAP24, NFKBIA, SNRPE, CUL1, PSMC6, IKBKB, BAG4, AURKA, RPA3, MAP2K6, PLK1, RAB7A, YES1, IKBKG, RAD51D, MAP4K5, CHEK1, PSMD12, RAD9A, MCL1, ATF2, DCLRE1C, CDC16, CSNK2A2, DDB1, CENPP, MAPT, TUBGCP6, EED, POLD4, MXD3, CASP3, PPP2R1B, RRM1, RFC2, SMC1A, PSMD4, PRIM2, BUB1, DIABLO, YWHAB, MAPK14, TNFAIP3, ACTR1A, CDC20, ETV1, TDP1, PSMB1, FZR1, MCM2, CENPN, GTF2H4, GTF2H3, POLE, WWOX, CCNE1, CEP164, CDK4, RELA, CDKN1B, RAD21, YWHAH, PSMA1, RFC3, RPA1, FYN, PSMB3, GINS1, LMNB1, CASP1, CSNK2A1, ERCC4, AKT3, DFFB, PSMD7, PPP3CA, PRKAR2B, LSP1, RB1, DSN1, CCNH, STAT2, BRCA1, PPP1CC, PSMC3, BUB3, KIF20A, TUBA4A, TUBGCP5, TRAF2, CENPO, KNL1, TRAF3, HUS1, RFC1, MCM6, RAB5A, RAD23B, CDKN1A, CSNK1D, HDAC1, CAPN2, BCL2L1, ZWINT, TH, PRKCI, PARP1, USP1, RBL1, EME1, SPDL1, CENPH, PRKACG, TNFRSF10A, GTF2H2, POT1, PSMB2, CDT1, H1-2, PSMD2, UBE2T, IL6R, GTF2H1, NUDC, UXT, APP, FAS, MMS19, NFKB2, PSMB6, TIMP1, MCM8, TUBG1, TUBA1A, CDK6, TNFRSF1A, ANAPC2, MNAT1, DUSP8, PKMYT1, MIS12, JUNB, RFC4, TNF, PSMD6, NUP133, STAT1, RAB11A, BBC3, MAPRE1, GMNN, DDX11, PSMB7, UHRF1, TUBGCP4, CCNB1, IL1R1, PML, TP53, GNG2, ENDOG, CAPN1, CASP8, CDK7, FANCA, PSMA6, GINS4, NUP107, PPP2CA, ARRB1, NDEL1, TFDP1, TIPIN, PPP2CB, POLA1, RPA4, CLASP2, CDC23, CSNK1E, E2F6, MAP3K7, NUF2, POLE2, RBBP4, PSMA4, XRCC6, CENPI, ALOX5, TUBGCP3, PSMD3, FGFR1, DMC1, PRKCG, PSMC2, DSG1, NFKB1, APC, MAPK13, NDC80, CDC25B, CUL4A, PSMF1, KIF2C, CKS1B, MAPKAPK3, PLD2, RPL8, ERCC3, CDC25A, CCNB2, CENPL, FOS, PMS1, AKT2, PPP2R1A, H1-3, PSMD5, PSMC4, EZH2, DNA2, SEC13, GTF2H5, MAP3K14, CENPF, PPP3CC, CCNA1, SPC25, RANBP2, ITGB3BP, PSMD1, CDKN2C, TNFRSF10B, ANAPC10, PRKAR1A, RFC5, PRKCB, PSMB9, PMF1, CDK2, TGFB1, TP53BP2, STAT5B, JUN, NUP160, YWHAQ, UBB, POLA2, PRKACB, RAC1, KPNB1, SUZ12, HSP90AA1, NUP85, RANGAP1, KPNA2, SOS1, FBXO5, NUP37, DCTN1, GSN, CCNA2, CENPQ

Column: 41467_2018_6992_MOESM7_ESM.xlsx-Sheet1-List_of_drug-gene_interactions_for_the_signature_genes_extracted_from_the_Drug_Gene_Interaction_database_DGIdb
Caption: this purpose, we collected the drugs that target genes in the signatures (Supplementary Data **4**)  Supplementary Data 4
Genes (21): AKT2, PARP1, ERCC1, UBB, ALOX5, PSMC2, FYN, SRC, NFKB1, PSMD9, NFKB2, CHUK, PSMF1, PLK1, PPP2CB, TNFRSF10B, PSMB3, KIF2C, PSMC3, PSMB9, FNTA

Column: 41467_2018_6992_MOESM13_ESM.xlsx-SupplementaryData-10-ProteinA
Caption: Supplementary Data 10
Genes (283): TUBG2, CCNE1, GINS4, FGFR1, ERCC4, PIK3CD, KIF2B, PSMD5, BCL2, MCM8, GRB2, TUBGCP4, POLD1, PSMA8, JUN, NUP43, FOS, PSMA2, DSN1, RPA1, PIK3R1, CDC20, DFFA, BRIP1, CAPN2, GINS2, LIG4, CDK4, GTF2H1, CASP1, STAT2, CDK2, TUBB, PRKACA, GSN, RFC1, PSMB5, PSMA4, CEP135, RAD1, ENDOG, CCNB1, GAB1, FEN1, PIK3CB, CCNE2, CSNK1E, RAN, IKBKG, STAT5A, MCM3, SRC, PPP1CC, NUP107, EED, CDC25B, NDEL1, ARRB1, FANCB, TANK, PSMC5, CAPN1, PSMB7, GSK3B, FBXW11, PSMB1, ANAPC10, PPP3CA, RFC3, RELA, CHEK1, ERCC1, CDC16, PSMA5, PSMB3, PSMD1, YBX3, CDK6, RAD21, ITGB3BP, PSMC2, PML, PSMB4, ANAPC1, CENPA, PSMD7, CENPI, CETN2, CDC26, CDK5RAP2, CRTC2, PSMD10, PSMD4, JUNB, PSMA1, PSMC3, RAD51D, STAT1, E2F5, PRKACG, CUL1, CCNA2, TUBGCP2, CENPU, H2AX, NUF2, CENPF, APC, ACTA1, GMNN, PRIM1, FAS, POLA1, BARD1, PSMD3, POLE, GDI1, RRM1, E2F6, CBX5, NR2C2, REL, MCM2, FADD, PSMA6, CDC7, RAD51C, PPP2CA, PSMB10, TNFRSF10A, NFKBIA, BTRC, BAX, ANAPC5, ANAPC2, PSMB2, PRKAR1A, PSMA3, CBL, KIF18A, TUBGCP5, CREBBP, DMC1, PSMB6, NMT1, TNF, RAD51AP1, RPA4, IKBKB, CCND3, HDAC1, DDX11, CEP43, MAPK14, BUB1, CSNK1D, BIRC2, CLIP1, BCL2L11, CENPC, CYLD, CDC6, CEP192, NEDD1, NUP133, CDC23, FYN, CENPQ, PARP1, RPS27, PSMD12, PSMC4, TNFAIP3, CHUK, GTF2H3, PSMD6, RFC4, ACIN1, BRCA2, NUP160, ALOX5, PSMD2, ATF2, NRP1, CENPO, PPP2R1B, MIS12, RPA3, BIRC5, DYNC1H1, NSL1, POLE4, POLD2, TUBG1, DCTN2, BUB1B, RFC2, HUS1, CENPH, NDC80, PPP2R5D, AKT1, CDC27, PSMD14, PSMC6, DCTN1, RIPK1, ERCC3, CDC25A, CDT1, MAP3K7, MDM2, CDCA4, CSNK2A1, FANCA, BAK1, SPC25, IRAK2, CCND2, RAD17, PRKAR1B, ERCC2, TIMELESS, NFKB1, CENPP, CLASP2, MCM7, PLD2, AURKA, ACTR1A, MAP2K3, NUP37, POLA2, CDKN1B, GTF2H4, CDK7, POLE2, CCNH, CEP290, NFKB2, SKP2, FANCM, PSMA7, PRKACB, PSMD13, TUBA1A, RPA2, PLK1, PSMC1, ATR, PPP3CC, MCM10, XRCC5, AURKB, XPC, CASP8, PSMD11, PSMB9, CCND1, TRAF1, CCNB2, AKAP9, BUB3, SFN, PPP3CB, TNFRSF1A, DUSP16, ERCC6L, RAD51B, KNL1, EZH2, KPNA2, CEP164, PPP2CB, GAB2, ANAPC7, CKS1B, PMF1, FAAP24, BAG4, FZR1, BAD, GINS1

Column: 41467_2018_6992_MOESM13_ESM.xlsx-SupplementaryData-10-ProteinB
Caption: Supplementary Data 10
Genes (260): TIPIN, XRCC4, CDK2, TNFRSF10A, NDEL1, SMC3, ERCC6L, PSMD8, TH, PSMA6, EZH2, MNAT1, PPP2R5D, PPP3R1, DMC1, ITGB3BP, PSMA4, MAP3K14, MCM5, RAC1, TP73, BRCA1, PPP2CA, PLK1, MUS81, FBXW11, POLE3, CDK7, DFFB, CDK4, ERCC4, NDC80, FZR1, CDKN2C, PSMA7, PSMD14, TUBGCP3, MCM3, TUBG2, PPP2R1A, PSMA2, TNF, MCL1, NUDC, CDC25B, BUB3, NUF2, STAT5B, MAPK14, PSMC4, RPA4, SUZ12, PSMB2, NUP85, PMF1, PSMA5, CDT1, SOS1, PRKAR1B, UBB, PSMD4, YWHAZ, TP53, PRKACB, COP1, YWHAG, PSMC6, RBL1, PSMA3, TK1, PSMF1, CDC20, CDC16, STAG2, RAD9A, TRAF1, PPP2R1B, RPA3, PARP1, STAG1, CEP164, UBE2T, PPP1R13B, PSME3, RANGAP1, TRADD, STAT3, PSMD2, CAPN2, PSMD3, CENPP, PSMD11, KNL1, PSMD9, CDC25A, PSMB6, VASP, ARRB1, XRCC2, TUBA4A, PSMB7, RRM2, CDC27, SEC13, INCENP, DYNC1I2, ENDOG, XRCC6, PSMC5, KIF2B, PPP2R5A, FANCG, GAB1, RPL8, PPP2R5C, CDKN2B, HSP90AA1, RFC4, GTF2H4, MCM4, RFC5, RPS6KA5, CSNK2A2, MAPRE1, PSMC3, POLE2, CDKN2D, PRKAR2A, TOPBP1, TUBGCP4, ZWINT, PRIM2, AKT2, SNTA1, RBBP4, YES1, FGFR2, RELB, ARRB2, PIK3R2, GTF2H1, NDE1, PSMB9, PCNA, RAD1, CUL1, SRC, GORASP1, YWHAQ, RPS27, SMPD2, IKBKG, DSN1, TNFRSF10B, FANCM, PAFAH1B1, PSMD1, PIK3CA, PSMB3, CDKN1B, PTPN11, ATRIP, BCL2L11, NFKBIA, VIM, MAP2K6, CDCA8, PSMB4, PPP2CB, PSMB5, USP1, PSMD6, PRKACG, GTF2H5, CREBBP, NUP43, NPAT, TIMELESS, PSME2, TRAF2, PRKAR1A, NFKB2, CENPU, BTRC, MCM7, PSME4, PIK3R3, POLD2, CDC23, PSMD5, NFKB1, TP53BP2, PSMB1, JUN, DCTN1, DBF4B, TUBGCP2, MAP4K5, PKMYT1, TFDP1, SEH1L, CDKN2A, CSNK1E, ERCC5, TRAF6, PRKAR2B, PSME1, TUBGCP5, RAD21, BCL2L1, LSP1, MAPKAPK3, FOS, RAD51D, RAB7A, DCTN3, PPP3CC, POLD3, MCM6, STAT2, ERCC3, RELA, TUBB, SPC25, PPP1CC, DCTN2, RAD51, POLE4, SKP2, TUBGCP6, TGFB1, PSMD7, MADD, RAB5A, CKS1B, TNFAIP3, PRIM1, NSL1, BUB1B, GMNN, PSMC2, MCM2, MIS12, XPC, JUNB, GRB2, GTF2H3, KPNB1, H2AX, PSMD12, SGO2, PSMD13, DBF4, NUP98, CENPQ, PIK3CB, RPA2, CDKN1A, TNFRSF1A, REL

Column: 41467_2018_6992_MOESM15_ESM.xlsx-SupplementaryData-12-ProteinA
Caption: Supplementary Data 12
Genes (280): PSMA4, AURKA, BAG4, DUSP8, AKAP9, ARRB1, RAD21, DNM1, PPP3CC, DCTN1, POLA1, MAPK14, BAX, AKT2, PIK3CB, CASP8, CCNB1, TUBA1A, IL1R1, FAAP24, GTF2H1, RIPK1, BTRC, PRKACB, PLD2, ERCC4, BAK1, ERCC2, PSMC2, PIK3R2, ANAPC5, PSMD2, CUL4A, PSMA5, ANAPC4, CDCA4, CKS1B, CCND3, NSL1, PSMB5, TNFRSF1A, IKBKB, CCNA1, SKP2, PSMD1, SFN, CCNB2, PIK3CD, RRM1, TRAF1, PMF1, CYLD, NUF2, IKBKG, CEP192, GTF2H3, RFC3, CCNE1, PSMC6, DYNC1H1, GORASP1, POLD1, AKT1, MCM7, GAB1, CSNK1D, KNL1, PSMD14, RAD51B, PSMD10, NDC80, PSMB2, PSMD12, CEP290, BBC3, CENPQ, EED, ACIN1, TUBG1, CRTC2, CDK2, JUN, TNFRSF10A, MIS12, CDK5RAP2, DMC1, CSNK2A1, PSMD13, NDE1, FADD, KIF2C, TUBGCP5, BIRC5, GMNN, CENPL, ACTA1, GTF2H4, BUB1, CAPN1, NEDD1, KPNA2, CDC16, PSMC1, AURKB, TUBGCP2, MAP4K3, GDI1, ANAPC7, GINS4, PPP3CB, CDT1, PSMB4, POLE2, TUBB, CHEK1, GSN, FBXO5, PIK3R1, PSMB1, BRCA2, RPS27, PSMA7, CENPU, RAD23B, CSNK1E, RAN, PIK3CA, PLK1, FBXW11, PRKACG, PSMA8, PSMC5, CEP164, CETN2, CDKN1A, MAPRE1, MAP2K3, ANAPC10, FANCM, SRC, CLASP2, BUB1B, PSMB3, FYN, XPC, PSMD11, CENPH, CDC7, RFC4, NUP107, CDC20, BCL2L1, CENPI, ALOX5, MCM2, FEN1, CDC27, RPA3, ITGB3BP, CEP43, PSMC3, PSMD6, CDK6, PSMC4, PSMB9, PSMB6, MCM3, PSMA6, NUP160, PSMB7, CDCA7, PRKACA, GSK3B, PRKAR1B, ETV1, MAP3K14, RAD51AP1, GAB2, PPP2CB, ACTR1A, ERCC1, PSMD3, DAPK3, PPP1CC, HDAC1, REL, FANCL, DSN1, RFC2, NDEL1, CENPP, SPC25, ENDOG, CENPA, CDC6, RAD1, CDC25B, PRIM1, CDK4, NR2C2, RPA2, E2F6, LIG4, H2AX, CCND2, ATR, TUBGCP3, BCL2, FGFR1, PSMB10, APC, DDX11, ATF2, XRCC5, RPA1, FAAP100, CUL4B, OFD1, CENPF, TNF, PSMD4, GINS1, ANAPC2, GINS2, CBL, IRAK2, CCND1, CAPN2, SPDL1, PSMA2, PSMA1, BUB3, PARP1, RAD51C, POLA2, DCTN2, NUP37, TUBGCP4, ALMS1, STAT1, POLE4, MCM8, NFKB2, CENPC, NUP133, KIF2B, POLE, NUP43, FOS, ERCC6L, GRB2, CCNE2, BAD, BCL2L11, E2F5, PSMA3, UBB, NFKBIA, MCM10, CCNH, CDC23, RAD17, TUBG2, CLIP1, PPP2CA, PRKAR2A, CCNA2, BARD1, ERCC3, FANCB, NFKB1, BIRC2, HUS1, CENPO, PSMD5, NUP98, STAT5A, PRKAR1A, ANAPC1, FANCA

Column: 41467_2018_6992_MOESM15_ESM.xlsx-SupplementaryData-12-ProtinB
Caption: Supplementary Data 12
Genes (261): PSMD4, NUP85, PSMF1, PSME4, TUBGCP4, PSMB9, PSMD13, JUN, UXT, RBL1, CDC27, PSMD1, CDKN1B, PRKACB, SDCCAG8, PSMD2, SEH1L, FNTA, CDK7, DBF4, RANGAP1, DCTN3, PSMD11, STAT3, TOPBP1, PSMA4, MCM3, BCL2L11, PSMB4, SGO2, PSMD10, CREBBP, FOS, AKT2, DCTN2, DBF4B, SMC3, PSMB1, EED, AKT3, PRIM2, UBB, PSMB7, PLK1, PSMA3, PSMC1, YWHAZ, PTPN11, TUBA4A, YWHAG, TNFRSF10B, NMT1, TUBGCP5, PSMA5, MCM6, TRAF2, MAP3K14, PSMB3, YES1, RAB5A, TUBGCP2, TNFRSF10A, GORASP1, PARP1, RPA4, PRIM1, TIMELESS, PRKAR1B, FAS, BRCA1, SUZ12, PSMD3, RFC3, DDB2, PSMB2, MCM7, CDC16, CDKN2D, MIS12, CENPP, RAC1, NFKB2, XRCC2, KIF2B, POLE4, XRCC4, USP1, PSMC5, CCNA2, ENDOG, PSME1, PAFAH1B1, UHRF1, RFC5, FANCG, TRAF3, MKNK1, ERCC6L, STAT2, PSMC4, PIK3R3, SMPD2, CUL1, PPP3CC, PPP1CC, PSMD7, ZWINT, ITGB3BP, PSMD12, PSMD8, DSN1, STAT5B, H2AX, TNFAIP3, WWOX, RELB, POLE3, KPNB1, NUDC, DCLRE1C, POLD2, CDC25B, UBE2T, PIK3R2, BCL2L1, PSMD9, SEC13, SOS1, BUB3, RAB7A, KIF2C, RAD17, NUF2, VIM, TIPIN, CDKN2C, CDK4, PSME3, PPP2R1B, RAD1, RFC2, PPP2R1A, PSMC2, FZR1, MNAT1, SPC25, INCENP, RAD51, HSP90AA1, PPP2R5D, PRKACG, NPAT, SNTA1, MAPK8, PRKAR2A, VAV1, PSMB6, GMNN, ERCC4, GTF2H4, PPP2R5C, PRKAR1A, CDT1, PPP3R1, NDEL1, GTF2H5, DMC1, ARRB1, RFC4, XRCC6, ERCC5, TRAF6, ARRB2, CFLAR, GTF2H3, MAPK14, PKMYT1, CSNK1D, GRB2, JUNB, DCTN1, NDC80, NSL1, TUBGCP6, PSMA6, MCL1, PIK3CB, TP73, PPP2R5A, PMF1, BTRC, SRC, BUB1B, MCM4, RRM2, PRKAR2B, TUBB, NUP43, IKBKG, PPP1R13B, PSMD5, NFKBIA, FBXW11, KNL1, PSMC3, FANCM, PSME2, CKS1B, LSP1, TP53BP2, MCM2, TUBGCP3, XPC, REL, MAP4K5, PIK3CA, CDC20, TRADD, CDK2, EZH2, RPS27, PSMD6, TDP1, CDCA8, CDKN1A, DYNC1I2, CDC25A, PSMA7, STAG2, POLE2, CENPQ, PCNA, PSMA2, MCM5, COP1, TNFRSF1A, ERCC2, CENPU, RBBP4, PSMD14, PSMC6, RPS27A, TUBG2, IL6R, SKP2, PSMB5, CSNK2A2, CDKN2B, FBXO5, MAPKAPK2, TFDP1, NFKB1, RAD9A, VASP, CDC26, RPA2, MAPRE1, TRAF1, RELA, CAPN2, CDK6
